Paper: PMC10705658
Gene lists read by software from the paper's tables and supplementary files (Rummagene). Names were converted to human gene symbols, whatever the organism studied; row order is not kept.

Column: media-2.xlsx-ST10-Unnamed_2
Caption: Lewy body dementia, as well as non-neurological control samples (Figure 1; Supplementary Fig. 1; **Supplementary Table 1**)
Genes (138): CD2AP SH3GL2 SLC4A4 GPNMB MCCC1 DLG2 ACE SATB1 KCNIP3 SORT1 BST1 ANKH KAT8 BIN3 COX7C SEC61G ITPKB HIP1R HS3ST5 TPCN1 PTK2B DOC2A APH1B PICALM ASXL3 SPTSSB SIGLEC11 MED12L ABCA7 MAP4K4 TMEM175 MBNL2 TREM2 CR1 ABI3 KRTCAP2 SNCA TSPAN14 SPPL2B INPP5D TSPOAP1 IGSF9B NME8 MYO15A GALC CYRIB APP SLC24A4 MEX3C DNAH17 BIN1 ADAMTS1 CD33 ABCA1 GBF1 MME RPS12 FOXF1 RPS6KL1 SORL1 NUCKS1 FGF20 SCAF11 LCORL RBCK1 ELOVL7 UMAD1 FERMT2 FAM47E-STBD1 IL34 C5orf24 PLEKHA1 WDR81 ANK3 MS4A6A LRRK2 CD19 MEF2C SYT17 CLCN3 FCGR2A CAMK2D TMEM106B GRN ADAM17 TNIP1 RHOH MAF SETD1A CTSH SIPA1L2 PILRA WDR12 RETREG3 VPS13C CASS4 CRLS1 SCIMP BLNK RIMS1 SHARPIN CAB39L JAZF1 NOD2 BRIP1 KPNA1 IDUA UBAP2 MINDY2 MIPOL1 RNF141 EPDR1 PRKD3 RASGEF1C ECHDC3 CLU EPHA1 DYRK1A LILRB2 SLC2A4RG RIT2 ITGA8 SNX1 GCH1 STK39 PLCG2 INPP5F KLF16 CLNK SPI1 PAM FYN VAMP4 FBRSL1 PRDM7 CHRNB1 SPPL2A NCK2

Column: media-2.xlsx-ST10-Unnamed_10
Caption: Lewy body dementia, as well as non-neurological control samples (Figure 1; Supplementary Fig. 1; **Supplementary Table 1**)
Genes (1516): PPOX LTC4S ARSJ NCAPD3 IKBKE PPP1R12C RNF130 CCR10 GRAP CCDC43 PHKG2 ATP11B IDH3A HAPLN2 CCDC92 LDB1 PEAR1 DBNDD1 NFIC SERPINF1 MROH1 TCAF1 PACSIN3 NCK2 BCKDK NDUFAF2 HDAC2 CHMP1A VPS13C PAM CCP110 ABCC5 PPP1R16A FBXO34 CCNH NUP160 ARHGEF12 ALPK1 GAMT CMC2 PLD2 TUBE1 RIT1 STX3 CCNI LILRA4 ZNF747 HIBADH RAPGEF5 LILRB4 PPP2R2A HRC LIMD2 FLII RCN3 GALC DOT1L ZNHIT1 KAT7 MTHFS SNX22 ZZEF1 CCND3 CPSF2 DAPK2 MICU3 STOML2 ZNF629 RBM19 COQ7 CRCP MSI2 ZNF577 CDC42BPA RASSF5 RNF111 FEZ2 DLST LY6E NAP1L5 PAQR6 KAT8 PBXIP1 SETD1A PLPP2 RNF126 ZNF84 PLK5 SLC2A4 PACS2 GADD45B MAP3K2 ATP5MC1 OAZ2 ZNF845 PRPF31 FCGR3A RBFOX3 NMT1 ACYP1 PSMC5 ANKDD1A AGFG2 TMC6 MEX3C MRPS23 AMPD2 ARMC5 YOD1 ANGPT4 DCLRE1C WDR33 POLRMT NCOR2 PIGG DPH1 DDX5 CLIP1 PPP4R3A OARD1 TPM1 PYCR2 EED ZNF764 NOD2 ZNF251 JMJD4 PGS1 SMAP1 KMT5C RNF212 ATP8B4 KPNA3 IL18R1 PILRA MYO15A RPL8 CLUH PDLIM1 CAMKK1 SMIM24 PBK GPRIN3 SH3GL2 LSM12 NSD2 SPATA7 PTK2B VPS41 SLC5A2 PDCD11 QPRT FHIP2B EZH1 DNM3 SLC24A4 ABHD17A PDS5A ACBD4 TAPT1 SELENOT KIF1C ZNF778 DNAJA4 TSC22D4 MYL5 P2RY12 LIAS ITGAX GMFB SLC52A2 NUP62 CD46 DENND10 KIF22 FOXP4 SRGAP2 MUC12 RFX8 SETDB2 ARF1 HSPBAP1 CCDC200 ASH1L TACC3 USP36 PRPF8 PARP14 FCGR2A STX4 TXNDC15 GYPC NFKB2 POLR2A ARID2 NMT2 HSF1 MIMS2 STAT5B ZNF707 MRPL24 TMEM126A MBNL1 EIF2D TREM2 LIN9 HERC6 ABCB9 SIGLEC10 DDX51 RABEP2 ADCY5 MMRN1 SKIC8 EIF5AL1 ZNF841 STARD7 HDGF ARPC1A SLC60A2 ADAM15 NOSIP ZNF92 MIPOL1 DIABLO RUNDC1 HOXA3 PIGC MKNK2 MXD4 WDR1 SHC1 COASY ZNF140 SLBP SULT1A2 LAMTOR4 VPS35L R3HDM4 PCBD2 ZBED8L NDUFB1 C8orf33 CNN2 NUTM2E KLF16 CYP20A1 GNG7 COX7C POLG2 DEF8 PTPN11 SBK1 ITGAD PDPR TUBG1 VPS28 EEF1D SLX1B FCAR LYSMD2 TMPRSS9 FAM229B SH2B1 GPATCH4 HECTD4 RASGEF1C UBTF CCDC126 METTL2A TSNAX IWS1 TRIM37 DGLUCY SLC16A10 ERCC8 G6PC3 TCN1 AMPD3 STK39 COPS3 NFYA SPOP ITPKB VPS33A GPAA1 DDX19A NPIPB11 ECRG4 ANKLE2 ZNF410 GNG2 GFUS MYBBP1A XTBD1 DHX36 TTLL5 CD244 RPL26 SLC25A39 ZDHHC2 SMAD4 CXXC1 GTF2A2 TOMM7 NPIPA9 WDR11 SACK1G RIN3 CDC34 VPS26B NLRP1 SRCAP ZCWPW1 PFDN2 ABCA1 GABPA USF1 NUP54 ARHGAP1 VNN1 PIK3R6 ELANE MINK1 FERMT2 FAM107B DHX58 HEATR3 GDPD1 FBXL6 CNOT7 ZYX PLEKHH3 NFE2L1 PRR14 TOP3A MACIR IL1R2 MTMR4 PIH1D1 ARHGEF11 RCBTB2 SLC39A13 PPP1R9B AARS1 LTAP1 RAE1 TBC1D5 MED12L GLI4 UGDH APTX ENO3 ZNF765 NR1H3 RPS15 ENTPD4 PARP10 DRG2 GSDMC TRIM13 PTPRJ LSM7 TMEM161B GAK ZNF668 KISS1R ANO6 FAM53A SLC15A2 MLH3 MBOAT2 PCSK4 TNFRSF21 TIAL1 MAPK3 SNX10 MBIP KPNA4 HSD3B7 H3-3A RAD51C ARPC1B PDE6B SDE2 ODC1 PSD FANCG ZBTB4 NBR1 VPS37B ZNF7 PECAM1 HS3ST1 DGKQ RPL28 OGA RPL27 CCNJ PARL UBE2G1 CGRRF1 SSR2 PTCD1 TSR1 THAP6 FDPS PSMB6 ZMIZ1 PRPSAP2 KNOP1 TMEM235 PPRC1 CTDNEP1 MDK VDAC1 PPP4C SLC25A48 SPNS2 RPL13A ISOC2 PYCARD CYLD TRAPPC14 CXCL16 RABGEF1 CPEB2 TRERF1 FGFR3 DPCD HENMT1 AQP7 ZNF24 TTC3 BIN3 MIOS SEPTIN11 SKA2 TLE5 MS4A6A ACE SNAP47 PNMA1 GRN CXCL10 LILRB2 MEF2C BAG1 SOCS4 BNIP2 TFAP2C VPS26C PTER POLR2M DVL3 PIP5K1C ABCA7 CANX SLC13A5 ATOSB FMO4 STX7 TMEM106A TLCD3B ELAC1 ZNF664 MEF2D TMUB2 GPNMB CCN2 SRRT DHX40 OAS1 KIDINS220 OGFOD2 ENTPD1 MSTO1 ZNF655 GPATCH8 FBXW4 CSNK1G1 UFSP1 ANKRD11 CNIH1 GUSB GPRC5B MYBPC3 BOP1 SLC18B1 FNBP4 IKZF5 PEBP4 SCAMP3 IFT80 ANXA11 PUS1 MAEA MPEG1 LETM1 SLTM MTFMT BECN1 ARRB2 SECISBP2L DLG4 SLC25A21 EIF2A FBXL5 HCLS1 MS4A4A TRAF3IP2 CHTF8 SATB1 BMP1 RBL2 OR2A7 DHRS9 KCNJ15 SEC61A2 MSR1 ID2 MAP3K3 KLHDC8A DLEU7 NOLC1 NLRP12 LILRB5 ELMO1 VKORC1 PLCG2 TCTN3 NOP58 CUEDC1 LILRA5 MLXIP AP2A1 TRIP6 CD86 RPS6KL1 UMAD1 HARBI1 SEPTIN9 TBPL1 SLC8B1 SLC41A1 TSEN34 FCMR SNCA GFAP RPS6KB1 DDX60L GRK5 CLEC10A PDCD7 ENGASE ADAR TBC1D2B NUDT5 DAZAP1 HACD2 INPP5D JDP2 SLC33A2 NUCLEOLIN LPAR6 SHARPIN SLC39A1 MIDEAS CALCOCO2 ISG20L2 MADD CRIM1 ZNF595 EXTL3 UBAP2L WDR18 VPS37A SNF8 GIN1 PCNX2 PROSER2 CCDC90B EIF5A QDPR PCGF6 SLC25A27 DEDD PSMD9 TMED2 WDR97 PARP1 RBBP5 CD2AP EFNA4 PCM1 NFATC2IP KDM6B ARHGAP30 NAGLU LYVE1 FTO MINDY2 TMC8 GPAT2 LCORL MUC3A NBEAL1 NAA38 BAX USP40 ATXN3 SPG21 RNF167 ZC3H14 UGGT1 GPX4 SUCNR1 MIDN IL6 TRIP4 WDR5B KHDC4 TAS2R39 VAMP2 P2RX1 FNDC3A SORBS3 ACP2 CDC42EP3 VAMP4 METTL16 VAT1 GLOD4 MORF4L1 ECHDC3 IREB2 PGAM1 TNFRSF10B CSNK2A1 MS4A14 ZNF2 TSC22D2 MRPL43 ZNF117 B3GNT5 NDEL1 CSNK1G2 SPG7 KAT2A GOLGA3 OAZ1 SEPTIN4 ZNF555 OLFML2B TEDC1 CELF2 TEKT1 PHB1 SDHC ATG13 DRC3 ZNF771 SIGLEC7 NCR1 CNTROB BRD7 ARHGAP45 PARP9 TEX14 FUS ALOX15B MRPS9 PPP2R1A RNF40 CAMTA2 PICALM TAF6 POLL PIK3C3 PPIF GIGYF1 UVSSA EFTUD2 NPIPB13 TLK2 SUMO1 ABI2 VEZF1 SPI1 SNX1 PTOV1 REEP4 JADE2 SBNO2 PRXL2A FCSK SPPL2A C17orf107 FAM174C EFNA1 LIMCH1 INPP5K CD19 ATG16L1 CASP2 MRNIP TBC1D9B NAPRT EEF1A1 CDK18 RCHY1 SPNS1 PSMC3IP RNF227 GALK2 IL6R CCAR2 CNP CREB5 FAM131B ERN1 SRR SBDS PSTK FKTN RTF2 SEC61G NTPCR ZNF761 GSDMD JUP ACAD8 RUMY1 PLEKHJ1 TLN2 ZNF784 NDUFS7 ZFP41 SDAD1 STAG3 GALT MILR1 IL10 JAZF1 TNFRSF10C BUD31 BTBD7 PRCC AQP9 VPS37C CHGA SLC50A1 GCH1 DDX42 FANCA ZNF609 RSRC2 PTPN21 CMTR2 CPSF1 MYL11 GBF1 CAMK2D BSG NME8 GIGYF2 NR1H2 SERPINE1 IPO5 TMEM260 DLGAP5 NEK9 JAM2 EPHX2 RUFY1 SIPA1L2 CLDN7 CKAP5 DIRAS1 NPM2 CFAP119 ITGB1BP1 HERC1 MAP4K4 AMBRA1 MAL DAP3 TSPAN14 ELP5 ZBTB7B SCAMP4 EIF1 SLC25A44 ZNF394 RPL6 TXNDC16 RPL31 ZCCHC8 RAPSN BUB3 MUC17 ENTPD5 ARID3A SAR1B DDX46 AMD1 STK11 SLC39A3 CSTPP1 FCGRT CDK2AP1 SERPINF2 DISC1 POLE SCIN ARL6IP4 MCCC1 PAGR1 SCARB2 C12orf43 LRRK2 MAPK9 TAF8 SLC49A3 C5orf24 AMMECR1L GSG1L HDC POLD1 TRIM4 VRK3 FBRS C8orf58 CLU COPA DMXL2 TFEB LZTS2 ZNF652 DGAT1 SGTA STAT5A TMEM248 CLRN1 CD34 GPATCH11 SNRNP70 SLC2A12 BACC1 RPA3 ZNF267 C5orf15 SF3B3 LY9 ABCF3 LRRC24 DUSP3 PGAM5 FASLG SRSF1 PGA3 KCTD13 ZGRF1 DDB2 TBC1D20 SLC68A1 KLHL6 FSTL3 MPHOSPH6 ICAM2 PIK3AP1 SFXN3 SMURF1 NCLN ADCY7 BOLA2-SMG1P6 TRIM7 NDUFAF7 KBTBD4 FOS ITGAM NEK1 KLHL7 ASGR2 DDB1 SLF2 RTRAF HIKESHI CTSH HOXB3 ZNF514 APP ZMYND15 CPSF4 SIGLEC9 PDK2 BNIP3L CCZ1B RAB30 TXNDC17 CAMLG TMEM238 LMNA ATP6V0A1 TNFSF13 CUEDC2 ZNF789 DYRK1A CFD QPCT ORAI3 TMED10 RABEP1 SPATA33 FIS1 DNAJB5 PSMC3 STAT3 SMCR8 AZI2 SBF2 SCARA5 EIF4A1 TKFC PRRT2 CYRIB DOC2A SH2D7 BRCA1 NOS1AP GXYLT1 CEBPZOS CERS6 TSPOAP1 SPPL2B PPIP5K2 PDLIM2 MIS12 ERV3-1 YPEL2 RPS27L RPS15A GOLGB1 RBCK1 PIMREG GPR132 C6orf132 AP2M1 MED13 LENG8 CARF SETD1B LRRC14 BNC2 ANKRD36C BOLA2B PLEKHA1 SLC12A9 MACROH2A1 PHF11 DDX55 CD33 ZNF677 MME ZNF646 TRIO EIF3CL UPF2 MTCH2 ERO1A GABPB1 ZNF594 APOBR GNPNAT1 KNTC1 FIZ1 LTBP2 EP400 CYB561 DNAJA1 MLX ATE1 FCGR3B ZNF331 PHOSPHO1 RAB8B ATF6 ARL3 OSBP RPGRIP1L DNAH17 RAB29 COPS6 SGSM2 ZKSCAN1 LARP7 ACSF3 TAOK2 ZNF785 ZNF250 SPACA6 ATP5F1D RHPN1 MED11 NUDT14 UFC1 SRXN1 LACTB CYP27C1 ZKSCAN5 PYURF FAM111A AP3D1 STRADA RUSC1 AP1S1 ZBED11 OSCAR SPATA31F3 ASL RASA1 DRC4 SLC38A2 ZNF276 VOPP1 PTGR2 NT5C2 RETREG3 DGKD TANC2 INTS2 ADAM10 EIF4G2 ADM LAIR2 MPDU1 JAG2 FBRSL1 EIF4E2 PELP1 COQ6 LCOR CPSF3 SUCO SHMT1 TMEM95 IFT22 TMEM126B RNF4 ODF4 ABR TPCN1 C1QBP CDIPT PPP6R1 TUFM HNRNPH1 ME2 SNRNP35 RUSF1 PLEC OGFRL1 TMEM107 MARCKS BRF1 ZNF816 TCF25 CDK10 SLC2A9 ICA1 EMC10 CTC1 SWAP70 MAZ KCTD7 GRINA AFMID MOGAT3 GSTK1 PPP3CC CCDC25 SENP3 COG4 SIVA1 SLC15A3 ACADVL DTNA CHMP7 ZBED5 ZNF518B CBARP ALDH18A1 G3BP2 YY1AP1 LDB2 ZNF107 LAT POLR2E CACUL1 TAS2R60 FAM13A FAM184B MFSD12 EIF2AK2 IDUA SLC27A2 IL18RAP ATP8B3 KIAA0753 LRCH4 LGALS3 CDADC1 DUSP12 ENHO GOLGA5 MRC2 DVL2 TEX2 MEP1A ZNF732 PPIB LAIR1 MTUS1 ADAMTS1 EAF2 ZNF232 KCNAB3 TMEM254 MYADM CRIP2 AKT1 CTBP1 ORAI1 NMD3 DDX19B LILRB1 XYLT2 CBR4 MAP3K14 RBM47 BST1 THYN1 NID2 GLDN DNAJC7 ASGR1 FAHD2A PUF60 SIGLEC11 SMC2 SMG5 MVP PSMF1 C1orf35 CR1 KIR3DL2 SLC49A4 MAPK6 NPIPB12 PDIA5 GON4L CCDC6 UQCR11 PTBP1 PILRB EPHB6 ATL2 ITPRIPL2 FGF11 MTA1 YPEL3 SLC4A1 PLD4 HYCC1 HAUS3 ARHGAP27 LIPC LYSET TMEM175 ASAH1 LAP3 ISCA2 FARP1 BIN1 PER1 DYNLRB2 NPC2 FXR2 MIEF2 SORBS1 CENPN SNRNP200 MROH6 CCT3 HPCAL1 PITPNA SMG1 ATP5ME NDST1 NAPSA RAPH1 ZNF688 PEMT ZNF518A AP4M1 SLC44A1 SPN ALKBH5 SLC25A35 AOAH DPYSL2 MORC3 MCM7 MAF1 C8orf82 GPS2 TBC1D10B ATP5PF KMT5A CRLS1 CDS2 ZNF616 MBD1 KPNA1 GPR141 CDNF MAPRE2 PRRC2C UBAP2 DCTPP1 MAF CHFR PWWP3A IFT43 RPAIN CNTLN HSPB9 VCP EIF2B5 IL36R HERC3 ACTR1A KIR2DL3 FAM220A B3GALNT1 MS4A4E SEPHS2 ZNF395 MEIOC LILRA1 P2RY13 SEZ6L2 IFI35 MED28 ADRA2B POLR2D NES ATP2A3 FGF20 RASAL1 INTS9 CLK2 SMC4 TPST1 MOSPD3 GAL3ST4 ZNF689 IGSF10 ATXN7L3 TRAPPC1 ITPK1 SEPTIN1 SLC43A2 PIK3C2B PLA2G7 SIGLEC5 SCAF11 DCAF16 DNAJC5 INCA1 VMP1 TMEM230 ATMIN THOP1 MRPL39 HAX1 TRPM7 AKTIP UBE2K GLCCI1 SREBF1 TBX6 SEC23IP FAM117B USP21 SFXN2 MED16 SULT1A4 TPM3 PFN1 FCGR2C SAT2 PPM1L TOM1L2 NOL6 IL19 TRIM8 TFPT MAPKAPK2 MPHOSPH9 BCL7C SRP9 SFSWAP XAF1 TSTD1 TMEM259 PYCR3 VSTM1 PLOD3 PHF23 COX4I1 MGAT4B NPAS2 PAFAH1B1 SAP130 NT5C3B SULT1A1 LHB NRBP2 RNF149 EPHA1 SLC25A37 PSEN2 CD55 APH1B IZUMO4 TONSL TRA2A TCF3 PNKP NDUFS3 ADCK5 CHD9 ALDH1A2 RMDN2 CELF1 CHRNB1 ALDOA TLE2 TMEM106B ADSS1 TAX1BP1 ALDH6A1 RNASEK TM9SF3 ZSWIM6 FLAD1 CXCL14 HGH1 NAXE MRPL16 MYO1C SLC33A1 F11R XPO6 TENT4B SEC22A ELP3 KRABD5 ZNF768 KLHL24 DYNLL2 AARSD1 ACLY NIT1 MAP1LC3B GTF2H3 FMNL1 CIRBP HAS1 CDC123 PSMA4 CORO1A PRR11 BLNK ADGRF5 PFKFB2 ATXN2L YLPM1 GDPD3 NKD1 ERICH6 FAM117A SEMA5B TRIP11 TUBD1 ZFTRAF1 DHX8 FCER1G TMEM129 TNNT1 FBXO24 NUP42 EIF3C FKBP1A UBQLN4 CD79B RILPL1 SBNO1 TUBG2 ATP5MK ELK4 METTL13 SMARCD2 COMMD5 CPSF7 PRSS36 THBS3 B4GALT3 LGMN NXN PTPMT1 BCAS3 SPRYD7 ADAM17 SALL1 EIF2B1 RB1 SPTSSB GNB2 C1QTNF4 LILRA2 SLC26A1 PCGF3 NUPR1 IGBP1C MBNL2 METTL25B PDAP1 PPP1R35 MRPS5 RPP38 ABCD4 NUP88 CYTH1 CHD3 HTRA1 PRKD3 GUK1 ZNF141 CYP3A5 RHOH ZG16 PGF SIGLEC8 CLTC HEATR5B ARHGEF2 PALLD SORL1 HIRIP3 SF3A2 BTBD2 IAH1 USP6NL CHN2 CD37 WDR12 ZNF397 ZSCAN25 SKP1 NDUFS2 LIN52 SCAF1 PCF11 MRO OAS3 FCF1 DTWD1 CASS4 ITGAL FAM81A KTN1 WDR81 CIAO1 PSMC6 C19orf25 ABI3 SYT17 TNFRSF10D SIGMAR1 GLMP SULT1A3 SLC35B1 INO80E USP8 MRPL55 NKIRAS2 NSMCE4A SCIMP TAAR1 CLN3 CCDC89 IQCB1 TMEM219 MIER2 ARFGAP2 RPL13 MGAT1 PFAS DGKZ TMEM79 OTULIN SCARF1 NCSTN HERC5
